Paper: PMC9746903
Gene lists read by software from the paper's tables and supplementary files (Rummagene). Names were converted to human gene symbols, whatever the organism studied; row order is not kept.

Column: jciinsight-7-158378-s210.pdf-2-MAST2
Caption: Supplemental data
Genes (28): ABCA4 ADGRV1 AMDHD2 APH1B BABAM2 COPS9 CROCC2 DGKH EDEM3 GLS LAMC3 MTMR9 MYORG MZB1 NES NT5C3A PIGG PTPRE RAD23B RBM20 RXRA S100A7A SEMA3C SLC75A1 SPTBN5 TPO TTN ZC3H3

Column: jciinsight-7-158378-s210.pdf-2-HNRNPM
Caption: Supplemental data
Genes (16): AMDHD2 ARSD ASMTL DMKN HRC IQCN LAMA5 LITAF MYH14 NKX2-2 PIEZO1 PTPRF RIPOR3 SEMA6B SLX4IP ZNF534
